Paper: PMC3878729
Gene lists read by software from the paper's tables and supplementary files (Rummagene). Names were converted to human gene symbols, whatever the organism studied; row order is not kept.

Column: 1471-2148-13-273.nxml--Gene
Caption: a Gene Ontology Biological Processes analysis (GO:0050877, p = 5.1 × 10-5) (Additional file **2**)  Neurological system process genes represented in a Gene ontology biological processes analysis (GO:0050877, p = 5.1 × 10-5)C1QTNF5SLC12A2EPAS1KCNIP1NR4A3GRID2UBR3DMDMRGPRX2OR13C5OR13F1OR13C4OR13C3MYO3BOR13C8OR13C2SYN2OR51Q1
Genes (18): OR13C4, DMD, UBR3, MYO3B, KCNIP1, GRID2, OR13C8, C1QTNF5, OR13C2, OR13C3, SYN2, MRGPRX2, OR51Q1, OR13C5, EPAS1, OR13F1, NR4A3, SLC12A2

Column: 1471-2148-13-273-S1.xls-Gene_List-Zfp9
Caption: Using Allelic Genetic models for association, **1**  Additional file 1: Table S2SNPs found to be associated with the Andean horse population association using the allelic model at p<0.05 (Bonferoni p<1 ×10-6). Additional analyses were limited to p<0.01 (Bonferoni p<2 ×10-7). * = SNP located in gene  Click here for file
Genes (127): RBP2, EPAS1, SYN2, TRMT112, PDE4B, HASPIN, TNIP1, MFRP, ST8SIA1, OR13C8, STON2, SIGLEC7, GTF2H1, PHKB, ACMSD, CNTN6, MAP4K4, AFG1L, XKR6, CAMK2G, PIK3C3, MDGA2, TOPBP1, CCSER1, LINGO2, CPED1, SHLD1, FAT4, SLC38A11, CADM2, ZNF175, HPS5, TRAPPC9, PCTP, NYAP2, CD33, KIF26B, FAM120B, LDHC, PHF21A, SPHKAP, RTN4RL1, SIGLEC6, SLC28A1, ERCC1, FOXO3, CHCHD1, SNX7, OR13F1, MINK1, NDST2, MSLN, TMPRSS11F, PRKN, ALPK2, CEP72, ITGAE, CCDC12, BBX, BLTP2, OR51Q1, COPB2, IQCH, OR13C3, SIGLEC12, EOLA2, BRINP3, SLC22A11, OR13C2, NUP58, NR4A2, FBN2, RNMT, CCDC178, LDHA, ABAT, GALNT18, DMD, PRR5L, THUMPD3, SLC9A3, STXBP4, SAA2, MDN1, CPOX, MAML3, UBR3, MIMS1, SOD2, LSAMP, RAD23B, NFE2L2, SAA4, BICC1, MRPL41, OSTF1, SAA1, SNX5, DTD1, OR13C5, TNIK, GRIK1, OR13C4, GRID2, NR4A3, UNC13C, ZBTB8A, MYO3B, TMEM100, BBS9, LAYN, PLB1, NR1H4, NBEAL2, APCS, XYLT1, TENM2, ZMYND8, CNBD1, LTN1, DRD1, INPP4B, ZSWIM8, KCNIP1, LDLRAD4, LHX8, MRGPRX2

Column: 1471-2148-13-273-S1.xls-Sheet1-SAA
Genes (135): DMD, NR4A2, SYN2, RAD23B, FBN2, REC114, MRGPRX2, DTD1, PHF21A, CCDC12, PCTP, HASPIN, SPHKAP, CTXN3, MAP4K4, LINGO2, EOLA2, CCSER1, CEP72, LAYN, TMPRSS11F, OR13C3, BRINP3, ZMYND8, TNIK, AFG1L, LDHA, STXBP4, BBS9, SIGLEC12, OR51Q1, NR4A3, RPL26L1, MIMS1, CADM2, CD276, LDHC, SNX5, NR1H4, XYLT1, GTF2H1, TRMT112, MRPL41, BBX, STON2, COPB2, OR13C2, PHKB, NDST2, SLC9A3, INSYN1, MDN1, NYAP2, NFE2L2, ZNF175, OR13F1, LDLRAD4, MYO3B, EPAS1, LSAMP, CCBE1, TOPBP1, CCDC178, PRKN, MDGA2, OSTF1, PLB1, SLC22A11, SIGLEC6, SHLD1, ZSWIM8, FOXO3, ZBTB8A, CD33, RBP2, OR13C8, GRID2, TRAPPC9, ST8SIA1, CPOX, SAA1, UNC13C, SIGLEC7, BLTP2, CAMK2G, THUMPD3, SOD2, SLC38A11, SAA4, SLC28A1, OR13C5, KCNIP1, GALNT18, SLC12A2, TENM2, MAML3, ITGAE, CNTN6, UBR3, APCS, PRR5L, DRD1, NPTN, KIF26B, MSLN, TNIP1, MINK1, CHCHD1, GRIK1, RNMT, OR13C4, MFRP, RTN4RL1, INPP4B, SNX7, CSF3R, FAM120B, XKR6, SAA2, PIK3C3, FAT4, CPED1, ACMSD, CNBD1, LTN1, ABAT, ALPK2, IQCH, HPS5, TMEM100, PDE4B, NUP58, NBEAL2, ERCC1, LHX8
